Paper: PMC3424388
Gene lists read by software from the paper's tables and supplementary files (Rummagene). Names were converted to human gene symbols, whatever the organism studied; row order is not kept.

Column: v1.xml-Table_2-Gene_name
Genes (28): APC, BHLHE40, CASR, CCND1, CDCP1, CITED2, CRKL, EGLN3, EPAS1, ESR1, ETS1, HIF1A, HK2, HSP90AA1, HSPA4, IGF2, LDHA, MAPK1, MMP2, NOTCH3, PGF, POU5F1, RBX1, TFRC, TGFA, TSC1, VEGFA, VHL
